Paper: PMC4038777
Source: Rummagene, which extracts columns of genes from supplementary tables. Genes are given as human symbols even where the study used another organism, and not in the table's order.

Column: fimmu-05-00254.nxml--Gene
Caption: transgenic mouse strains have been generated that carry single or multiple hFcγR-encoding genes (Table **2**)  Association of FcγRs receptor variants with chronic inflammatory or immunological diseasesFCGR2AFCGR2BFCGR2CFCGR3AFCGR3B
Genes (5): FCGR2A, FCGR2B, FCGR2C, FCGR3A, FCGR3B
